Source: Rummagene, which extracts columns of genes from supplementary tables. Genes are given as human symbols even where the study used another organism, and not in the table's order.

Genes (30): AGER, AIF1, APOM, ATP6V1G2, C2, C4A, C4B, C6orf47, CFB, EGFL8, GPSM3, HLA-DOB, HLA-DQB2, HSPA1B, HSPA1L, LTA, LTB, LY6G5B, LY6G6D, LY6G6F, MICA, MICB, MPIG6B, NEU1, NOTCH4, PRRT1, SAPCD1, SLC44A4, VARS1, VWA7
Column: 12863_2016_377_MOESM1_ESM.docx-7-Gene

Genes (31): ABHD16A, AGPAT1, ATF6B, BAG6, CSNK2B, CYP21A2, DDAH2, DDX39B, DXO, EHMT2, FKBPL, GPANK1, HLA-C, HLA-DQA1, HLA-DQA2, HLA-DRA, HLA-DRB1, HSPA1A, LSM2, LST1, LY6G6C, MSH5, NCR3, NFKBIL1, PBX2, PPT2, RNF5, SKIC2, TNF, TNXB, WHR1
Column: 12863_2016_377_MOESM1_ESM.docx-7-gene

Genes (33): ABHD16A, AGER, AGPAT1, ATF6B, ATP6V1G2, C4A, C6orf47, CFB, DDAH2, EGFL8, EHMT2, GPANK1, HLA-C, HLA-DQA1, HLA-DQA2, HLA-DQB2, HLA-DRA, HSPA1B, HSPA1L, LSM2, LTB, LY6G6D, LY6G6F, MPIG6B, MSH5, NFKBIL1, PBX2, PPT2, PRRT1, SKIC2, TNF, TNXB, WHR1
Column: 12863_2016_377_MOESM1_ESM.docx-8-Gene

Genes (28): AIF1, APOM, BAG6, C2, C4B, CSNK2B, CYP21A2, DDX39B, DXO, FKBPL, GPSM3, HLA-DOB, HLA-DRB1, HSPA1A, LST1, LTA, LY6G5B, LY6G6C, MICA, MICB, NCR3, NEU1, NOTCH4, RNF5, SAPCD1, SLC44A4, VARS1, VWA7
Column: 12863_2016_377_MOESM1_ESM.docx-8-Gene_1

Genes (31): ABHD16A, AGPAT1, AIF1, ATF6B, C2, C4A, C4B, C6orf47, DDAH2, DDX39B, DXO, FKBPL, HLA-C, HLA-DOB, HLA-DQA1, HLA-DRA, HLA-DRB1, HSPA1B, LSM2, LST1, LTB, LY6G6F, MICA, MICB, MSH5, NEU1, NOTCH4, PBX2, TNXB, VARS1, WHR1
Column: 12863_2016_377_MOESM1_ESM.docx-9-Gene; 12863_2016_377_MOESM1_ESM.docx-10-Gene

Genes (30): AGER, APOM, ATP6V1G2, BAG6, CFB, CSNK2B, CYP21A2, EGFL8, EHMT2, GPANK1, GPSM3, HLA-DQA2, HLA-DQB2, HSPA1A, HSPA1L, LTA, LY6G5B, LY6G6C, LY6G6D, MPIG6B, NCR3, NFKBIL1, PPT2, PRRT1, RNF5, SAPCD1, SKIC2, SLC44A4, TNF, VWA7
Column: 12863_2016_377_MOESM1_ESM.docx-9-Gene_1; 12863_2016_377_MOESM1_ESM.docx-10-Gene_1

Paper: PMC4895966
